Gene lists read by software from the paper's tables and supplementary files (Rummagene). Names were converted to human gene symbols, whatever the organism studied; row order is not kept.

Genes (11): CXCL2, CX3CL1, CCL28, CCL27, CXCL16, CXCL1, CCL5, CXCL10, CXCL9, CXCL13, CCL21
Column: biomedicines-11-00568.nxml--Upregulated_Chemokine
Caption: profiles. The major upregulated/downregulated chemokines in the OMV treated MHS cells are displayed in **Table 2**  A summary of the upregulated chemokines with fold change >2 and the downregulated chemokine from the mouse chemokine array. OMV-treated MHS were compared to EXO-treated MHS and CXCL1 was the most up-regulated chemokine (n = 2)CXCL1CXCL2CXCL9CXCL10CX3CL1CCL27CCL6CCL5ChemerinCXCL16CCL28CCL21CXCL13Downregulated ChemokineC5/C5a

Paper: PMC9953134
